Paper: PMC12862528
Source: Rummagene, which extracts columns of genes from supplementary tables. Genes are given as human symbols even where the study used another organism, and not in the table's order.

Column: ALL-81-601-s001.docx-1-Target_Genes
Genes (85): ADGRF3, AKAP9, ALPI, ALPP, B3GALT2, BAHD1, BCHE, BCL2L14, BIK, BMP7, BRF2, CBFA2T2, CCDC68, CCKBR, CDCA7, CDH20, CDK20, CENPF, CNOT10, COPG2, COQ10A, CTNNB1, CYLC2, CYP46A1, DLGAP2, DSC2, ERG, FAM120B, FEZ2, FXYD4, GPR68, GSC, HBP1, HLCS, INPP5A, ITGB1, KIF26B, LACTBL1, LCNL1, LIMS1, MAPK6, MED8, NKX1-1, NMD3, NSMCE2, NUDT12, OR13D1, PABPN1, PMAIP1, PRMT2, PRR23E, PRUNE2, PTGR3, RBMS3, RIBC2, RUNDC3B, SACK1H, SALL3, SDCCAG8, SERPIND1, SHISA6, SLC16A1, SOX8, SPACA7, SRRM3, SULT2B1, TAF9, TECPR2, TEF, TLR5, TNIK, TOR3A, TRIM11, TTC28, TYMP, UBE2V2, VIPR2, WFIKKN2, ZBBX, ZCCHC4, ZMAT3, ZNF354C, ZNF583, ZNF664, ZNF835
